Paper: PMC8456780 (part 10 of 10)
Gene lists read by software from the paper's tables and supplementary files (Rummagene). Names were converted to human gene symbols, whatever the organism studied; row order is not kept.

Column: mmc8.xlsx-MF_Vs_Ontogeny_Megakaryocyte-Supplemental_Table_7_Differentially_expressed_genes_between_JMML_and_MF_versus_normal_ontogeny_in_each_lineage_related_to_Figure_6
Genes (290): A1BG, ABCC3, ABO, ACRBP, ADCY3, AGPAT3, AK1, AKR1C3, AKT1, AMFR, ANK1, ANKRD46, ANKRD9, ANO6, ANXA2, ARHGAP21, ARRDC4, ASAP2, ATF3, ATP13A2, ATP8A1, B4GALT2, BAMBI, BBC3, BTBD6, CAPN2, CARD16, CATSPER1, CAV2, CAVIN1, CCDC92, CCL5, CCND1, CCSAP, CCZ1B, CD151, CD226, CD320, CD36, CD68, CD7, CD79B, CD9, CDC42BPB, CDK2AP1, CDKN2D, CFH, CLCN4, CLU, CMIP, CMTM5, CNRIP1, COL24A1, CPA3, CPVL, CRISPLD1, CRYGD, CRYZ, CTDSPL, CTTN, CYTL1, DAPP1, DBN1, DENND3, DENND6B, DIAPH1, DMTN, DOK6, ECE1, EHBP1L1, ELOVL7, ENDOD1, EPSTI1, ESAM, EXOC3L2, F11R, F13A1, FAXDC2, FBLN2, FBRSL1, FCER1A, FCGRT, FHL1, FLNA, FSCN1, GABARAP, GAPT, GLIPR2, GNAZ, GNG11, GOLGA8B, GRAP2, H2AC12, H2AC6, HBA1, HBA2, HBB, HBG2, HGD, HLA-A, HLA-B, HLA-C, HLA-F, HOMER2, HPGD, HPSE, HSBP1L1, HTATIP2, ICAM3, IFI27L2, IFI44, IFITM1, IFITM3, IGF2BP1, INAFM2, IRF1, IRF9, ITGA6, ITGB2, ITGB3, ITGB5, JUND, KAZN, KCNK17, KIFC3, KLF16, KLF2, KLF9, KLHDC8B, KLHL23, KLHL5, KLRG1, KRT18, KRT8, LAT, LCA5, LCN2, LGALS1, LGALSL, LIN28B, LMNA, LONRF1, LTB, LY6G6F, LY6G6F-LY6G6D, MAGEF1, MAGEH1, MAPKAPK2, MARCHF8, MARCKSL1, MCTP1, MDK, MECOM, MEF2D, MFSD12, MFSD6, MGAT4B, MMEL1, MMP24OS, MOB3C, MPP7, MSRB3, MT1E, MTURN, MYC, MYCN, MYH10, MYH9, MYL9, MYO5A, NCK2, NCKAP1, NEXN, NFIC, NHERF2, NLRC5, NME2, NRGN, NT5M, OBI1, OGFRL1, OPTN, PADI4, PBX3, PDE5A, PDXK, PEAR1, PLEKHF2, PLTP, PLXNB2, PPBP, PPP1R14B, PPP3R1, PRKAR1B, PRKAR2B, PRKCB, PRKG1, PRR7, PRSS57, PRXL2A, PSMB10, PSMB9, PTER, PTGIR, PTMS, QPCT, RAB3C, RAB6B, RAP2B, RBM38, RCAN1, RFNG, RGS6, RHOB, RHOF, RHOQ, RNASEK, RNF11, RNPEPL1, RRAS, RTN1, RUFY1, S100A10, S100A6, SAMD14, SAMSN1, SDSL, SEPTIN4, SERPINH1, SERPINI1, SERTAD1, SH3BGRL3, SH3BP5, SIAH2, SLC35D2, SLC66A2, SLCO3A1, SMIM24, SMIM3, SPARC, SPTB, SSX2IP, STK11, STOM, STRIP2, STUM, SUSD1, TAF10, TBC1D10B, TESC, TGFB1, TIE1, TLE4, TLN1, TM6SF1, TMEM250, TMEM40, TMIGD2, TNF, TOM1L1, TPD52, TPM4, TREML1, TSPAN2, TSPAN33, TTC39C, TTC7B, TTYH3, TUBA4A, TUBA8, TUBB1, UBAC1, UBASH3B, UBE2H, UBE2M, UBE2V1, UHRF1, USF2, VEGFA, VWF, WSB2, WWC3, XK, YOD1, YWHAH, ZBTB7A, ZFPM1, ZMAT3, ZNF90, ZNRF2
